Paper: PMC5996029
Source: Rummagene, which extracts columns of genes from supplementary tables. Genes are given as human symbols even where the study used another organism, and not in the table's order.

Column: 41467_2018_4649_MOESM4_ESM.xlsx-Sheet7-Unnamed_1
Caption: overlaid the significantly enriched hits onto a manually curated interactome network of physical protein–protein interactions**1**  Supplementary Data 1
Genes (509): EYA2, GTF2H2C_2, XRCC4, FANCC, RNF8, MORF4L2, MGME1, H4C9, TWIST1, MSH6, NPM1, H4C8, TRIP12, INO80D, SFPQ, WDR33, TTC5, ATXN3, NUDT1, CUL4A, LTO1, FOXM1, CINP, H4C13, USP45, COPS7B, KDM4D, H2AC25, ASF1A, ZSWIM7, CENPS, HMGB1, UNG, KDM2A, FANCM, ALKBH3, RAD21L1, ENDOV, DCLRE1A, CCNO, RAD18, MGMT, PNP, SFR1, XAB2, USP28, WDR48, NEIL1, H4C12, POLR2A, USP3, RPA3, CEBPG, NSD2, TERF2IP, CENPX, RBBP8, POLG2, EEF1E1, RIF1, EYA4, TRIM28, MLH3, MRE11, RAD9A, UBE2T, BOD1L1, DTL, UBE2V1, ERCC1, PAXIP1, EYA1, DNA2, EXD2, RFWD3, PMS2, RAD51AP1, RNASEH2A, HSPA1B, COPS8, ESCO2, RECQL4, BABAM2, FANCL, MCRS1, ASTE1, PARP2, FZR1, EXO5, GINS2, POLR2L, PPIE, DCLRE1B, PSME4, BRCC3, H4C5, SUMO1, FBH1, STUB1, FAN1, USP1, POLR2J, H4C14, POLD2, POLM, NONO, POLE2, MDC1, HELB, PML, POLR2D, ATRX, NUDT16, BARD1, ERCC8, EXO1, TONSL, SETD2, SHPRH, USP7, SETX, SIRT1, SMUG1, UBE2L6, KIN, GTF2H5, UIMC1, MPG, RRM2B, ZFYVE26, BCCIP, SLX4, GTF2H3, RAD54L, USP43, RFC2, WRN, UFD1, FIGNL2, TAOK3, MSH3, EMSY, ACTL6A, ATM, SUPT16H, RPS27L, TEX15, SMC3, RFC1, MMS22L, KDM1A, NSMCE2, TFIP11, SSRP1, PNKP, CHRNA4, PPP4C, MC1R, CDC45, PIAS4, HERC2, DMC1, GTF2H2, H4C1, NFRKB, HUWE1, XRCC5, TFPT, UBE2W, H4C11, RFC5, UBA7, PARPBP, PPP4R2, WRNIP1, UBE2B, UBB, KIF22, TNP1, MSH5, PAGR1, TRIM25, HMGA2, H4C6, FANCB, EEPD1, TRIP13, SMARCB1, ACTR5, UBE2NL, MUTYH, CHCHD4, DMAP1, PCNA, RPS3, AQR, POLI, NCOA6, VCP, LIG1, TENT4A, USP10, EME2, H4C2, LIG3, JMY, CHAF1B, EYA3, ZBTB1, NSMCE3, ERCC6, HINFP, NEIL3, HMGA1, RBM14, DDB1, PRMT6, BACH1, FANCG, CDC14B, PTTG1, TP53BP1, PRKCG, UBA52, CDK1, POLR2G, TDP1, XRCC2, POLD4, EPC2, PPP5C, POLE, CDCA5, SWSAP1, RAD1, MSH2, RAD50, BAZ1B, IER3, TIGAR, NSMCE4A, HMGN1, POLN, ALKBH1, MNAT1, CCNH, PCLAF, MCM9, TMEM161A, MTA1, RECQL5, BTG2, RMI1, PIF1, POLR2C, ATP23, POLR2F, DDB2, COPS2, SIRT6, FIGN, COPS6, CDC5L, TDP2, GTF2H2C, LIG4, INO80E, UCHL5, INO80B, ATR, RPA2, KASH5, ASCC2, CEP164, MMS19, RAD9B, COPS7A, PRKDC, MEIOB, RCHY1, POLB, INTS3, NPLOC4, POLK, SUMO3, AP5Z1, POLR2I, GINS4, ASCC1, TREX2, NABP1, ALKBH2, RHNO1, SPIDR, POLD1, CDK7, FGF10, RAD17, XPC, XRN2, XRCC1, H4C15, UBE2A, ERCC5, H2AX, UVRAG, RPS27A, UBC, POLR2E, HELQ, TOP3A, PARG, MUS81, SLX1A, USP47, FAAP20, AP5S1, TDG, CHEK1, TPTEP2-CSNK1E, RAD23A, TERF2, REV1, UBE2V2, RNF111, AXIN2, MORF4L1, CUL4B, UVSSA, POLH, FANCF, CSNK1D, SLF1, DTX3L, PARP9, FIGNL1, CSNK1E, UPF1, H4C16, APLF, TOPBP1, ABL1, H4C3, POLR2B, NEIL2, BRCA2, RAD51, POLG, RECQL, RPA4, PAXX, MBD4, HSPA1A, NSMCE1, ERCC2, UBE2N, RUVBL2, XPA, RNF138, RNF169, RAD23B, SEM1, SMC6, UBE2I, MCM8, INIP, UBR5, MARF1, ERCC6L2, YY1, XRCC6, KAT5, ISG15, POLR2K, ZBTB32, CDKN2D, POLQ, ACTR8, RFC3, SMARCAD1, SETMAR, BLM, NHEJ1, COPS5, PALB2, PARP3, CHAF1A, RAD54B, MLH1, UHRF1, INO80, POLA1, CDK9, TCEA1, FANCE, GPS1, RNF168, GTF2H1, RAD51C, TICRR, NPAS2, ZNF830, RMI2, PARP4, CRY2, CHD1L, TP53, HMGB2, FANCD2, SWI5, FAAP100, PMS1, MEN1, CDC7, FAAP24, ERCC3, APBB1, FTO, SLC30A9, CLSPN, PSMD14, RTEL1, APTX, TRRAP, RAD21, SLF2, H3-4, COPS4, CHEK2, RAD51D, SYCP1, BRCA1, OGG1, MAD2L2, SUMO2, GGN, APEX1, FANCI, TAOK1, RAD52, HUS1, SMC5, MSH4, RAD51B, XRCC3, PRIMPOL, HLTF, SMC1A, CBX8, H4C4, HUS1B, FBXO6, CIB1, TP73, SYCP3, APEX2, PARP1, OTUB1, NABP2, BRIP1, PRPF19, NBN, INO80C, CETN2, EID3, REV3L, EP300, ABRAXAS1, EME1, RPA1, UBE2U, POLR2H, TEX12, SMARCA5, ZRANB3, ATRIP, EGFR, RPAIN, COPS3, NTHL1, UBE2D3, SPATA22, ERCC4, SPRTN, BABAM1, FANCA, ASCC3, RFC4, IGHMBP2, REC8, MTOR, UBE2F, POLD3, ISY1, GADD45A, DCLRE1C, FEN1, POLL, RUVBL1, SLX1B, GTF2H4, CENPS-CORT, SMG1, TREX1, GEN1, DDX1, RBX1, CDK2, DEK

Column: 41467_2018_4649_MOESM5_ESM.xlsx-Sheet1-Background_mutation
Caption: next created a synthetic-viable interaction network from all the identified rescue protein-coding genes (Fig. **2**)  Supplementary Data 2
Genes (5): FANCD2, FANCC, FANCA, FANCG, FANCI

Column: 41467_2018_4649_MOESM5_ESM.xlsx-Sheet1-gsymbol_x
Caption: next created a synthetic-viable interaction network from all the identified rescue protein-coding genes (Fig. **2**)  Supplementary Data 2
Genes (281): MLLT11, OMG, RBL1, ZC3H4, VPS37B, TFE3, PGPEP1, TNPO2, ANP32A, IL26, CLK3, FANCC, UBE2Q2, WRAP53, RPS6, PPFIBP2, UBL4A, CD48, DDB2, ZNF688, HNRNPH1, ZNF143, NARS2, KDM2B, CHD3, RPS25, PCDHAC2, SLC10A2, DIS3L, CCR10, BRD2, KPNB1, FAM78A, DNASE1L1, ACTMAP, LUC7L2, RPS10, TTN, NUAK1, VPS29, RPS15, TRIM7, RPL17, ANKRD30A, MATR3, HNRNPD, NMRAL1, FAM219B, TAF9, FSBP, RMDN3, BCAT2, WDR20, GTF2A2, DMD, BRD9, SH3BP2, OTX2, TEN1, AHCY, PABPN1, PARP1, STX18, PBRM1, RNF40, PPP1R10, KCND2, RPS16, EPHA7, RPS27, SMARCC1, LAMTOR5, MICAL2, DKC1, SYT1, THBS3, CRADD, SP1, SMC6, MAD2L2, FERMT1, KNTC1, CALHM4, RPL34, IFT172, NKIRAS2, PIK3R2, ETV1, EIF4B, RPL30, YEATS4, NDUFS2, GNAT3, RTL8C, ZSCAN12, WAC, LRRC8B, HDGF, LGR4, S100A4, NMT1, SNX5, TXNRD2, DCST1, MRPL18, TFAP4, KRT7, MED28, SP3, SFXN4, TMT1A, PRKN, ABHD14B, DLG2, TSR1, NKX3-2, LRRC27, MYL6, MYO10, MED27, SPAG9, TBC1D16, PRR11, TANC2, NLGN1, MRPL12, ALX4, TOP3A, NFE2L2, PRNP, AGPS, NACA, BST2, VAV2, ZNF747, HNRNPM, GPC3, RPTOR, CNOT2, BLM, CDK2AP1, PDCD1LG2, KLRB1, RPL19, SALL4, ANKS1A, HMGA1, ACACA, LIMCH1, RANBP1, TMEM187, PRDM16, DUS1L, UNC13C, NQO1, SKI, CNTNAP5, KDM3B, RNLS, PAX2, HIRIP3, ITM2C, RPL4, USP48, MTMR3, HNRNPL, LFNG, TMEM87A, ADNP, THSD4, SLFN11, KRT80, MRPL58, LRFN5, CEP41, DDAH1, SEMA3E, ZMYND8, GTF2I, KRT8, LSM4, RPL21, ELFN1, CARM1, RMI2, LAMTOR3, PCLAF, TMEM253, PATZ1, TET1, PA2G4, DDX28, C16orf86, HCFC1, SINHCAF, SLC35F2, ATP8A1, SLC3A2, RBMS3, C22orf39, NPM1, RAD54B, UBE2H, RMI1, FGFR1, RFK, CHST14, CLEC2B, EPHA3, ATP8A2, CSMD1, LHX1, IL1RAPL1, TNFRSF11A, BCL2L1, SOX12, ARRDC3, SETDB1, MMP24, PDSS2, LAMTOR1, DEFB107B, MRPL34, LAMTOR4, YBEY, RAB8B, PELO, PDE4B, SLIT2, CAPZA1, TMX1, LCLAT1, FAM174B, LAMTOR2, UACA, RPRD2, CHMP4B, RPL41, BMF, YWHAE, ZNF217, SMARCA4, ALDH3B1, MRPS28, FAM124A, TRDMT1, SF3B3, MCF2L, AKAP8, ST3GAL3, RNGTT, POU4F1, MAP4K3, UNK, CATSPERB, BCL2L2-PABPN1, PRELID3A, DET1, FMC1-LUC7L2, ADAMTSL2, ZNRF2, CDC42EP1, MYBPC1, NONO, ITPR2, CTNNA1, C14orf93, RHOH, SYT3, RBM12, DYM, RBM3, SKIDA1, PLEKHG2, LTAP1, SETD1B, TP53, CENPT, TUBB, RPL13A, DNAI1
